Paper: PMC3620060 (part 3 of 8)
Gene lists read by software from the paper's tables and supplementary files (Rummagene). Names were converted to human gene symbols, whatever the organism studied; row order is not kept.

Column: pone.0060788.s002.xls-siRNA_DE_p-Ensembl_gene
Genes (1136): ATP2B1, EIF3C, SYTL5, HSPA5, USP25, EIF5A, RUFY1, RTCA, BNIP2, DNAJB6, MSH6, PGD, FTSJ3, EEA1, EIF4G2, SUV39H1, AARS1, MCM6, HMGN5, NAP1L1, CARM1, U2AF1, HSPA4, FLG, MOCS3, RPL18, MCM8, PAPOLA, ZER1, ETFA, APPL1, LRRC8D, EXOSC1, ANKRD50, PRPF19, STX16, NCOA5, SLC38A12, BCAT2, OS9, TMTC4, CCDC117, UBE2O, CTNNAL1, IMPDH2, RANBP1, NUP205, SRSF4, GNL3L, CASP8AP2, EEF2, MRPL43, PAF1, MATR3, PCBP2, ELP2, TNRC6A, IWS1, CAND1, NPAT, RPS16, ATAD3B, ZFAND2B, SUPT16H, ARVCF, LARP7, DAZAP2, RPL38, COL7A1, SCARF2, SERBP1, ABL1, PYCR3, ZC3H15, WDR43, AKT1, TAF7, U2SURP, DLX2, HSPA13, RPL13, LRBA, NECTIN3, PAIP2, RBM25, SLC19A1, RPS3, RNF214, MED24, ROCK2, VGLL4, CCDC47, LMF2, ASXL2, CYB5R3, MAN2A2, PI4K2B, DLG3, RIOK1, SEC23A, PPP2CA, POLD3, HS2ST1, RACK1, RAD23A, NBN, PGBD5, HEATR3, HTT, SBF2, DPH2, RTL6, RNF145, RBM17, METAP2, FBRS, TRIM11, CDK12, SREK1, CSDE1, DDX21, EIF3H, IK, AP2M1, WNK1, CAD, HDAC1, KARS1, MMACHC, ADAM9, POLR2A, ZHX1, MRPS7, GLCE, LRP3, CRTAP, SNX17, TRIP13, NR2F1, PAG1, ARHGEF12, EMC10, PSPC1, SLC36A1, HES4, DNAJC5, HK2, GNB1, RGMA, VAPB, SNRPD1, SMARCD2, TCF20, PFAS, TBC1D9B, DSN1, TMCC1, HMG20A, AP2B1, EXOSC10, YRDC, ANK1, EGR1, HACL2, STK26, CHD1, RPS6, RPS29, PAK4, GBF1, FGFR2, HAND1, KRTCAP2, STAT3, EIF2A, SULF2, CRACD, SMYD4, KMT2C, CASP2, ANKRD27, SLC3A2, ATF3, MAP7, UPF3A, ITGB1, EXTL3, NIPBL, PCLO, MYO10, COG2, DSP, ZBTB4, RPS14, FEN1, NFKBIB, C19orf12, ARG2, GLO1, KMT2A, MTOR, DDX27, SNAI2, PABPC3, SEPTIN6, DYRK3, USF2, ATP6V0B, TIMCC, FLOT2, CD2AP, SKA2, AKAP11, KLHDC3, HNRNPAB, HDGFL3, WDR90, CDC123, PTPN12, GTPBP3, PRDM16, NAP1L4, PLCB3, CTCF, TUBB4B, EIF3M, MGA, ASH1L, HSD17B4, SLC35F1, IER2, CDT1, ARCN1, TENM3, PPP1R15A, NCKAP1, MTCH1, BOD1, DMPK, RYBP, ADD1, MAP4K4, PIP5K1C, GNE, MANF, IFT54, DCTN1, PTPRA, ANKRD33, LAMB1, FHL1, XPO7, YARS1, GGT7, TMEM184B, DDX39A, ATP5MC2, ILF3, SCP2, SLC39A14, CWC27, ANP32B, KDM3A, PI4KA, CALU, SLIT2, SMC5, CUL3, CNTRL, SF3B1, RAPGEF2, NSD1, ATP5MC3, PABPC1, REV3L, ZMAT2, EEF1G, MAT2A, SLK, DKC1, SLC4A2, SV2A, ZNF507, RPL30, SRRM1, GAR1, DST, PDS5A, RTF1, C1QBP, ATP1A1, UBE2S, SMC1A, CMTM4, FASTK, LAP3, JCAD, NRBP1, C1orf216, WDR1, PIK3C2A, TUFM, ARPC1A, HINT1, RSRC2, BTBD1, PRR14L, PRKAR2B, MACROH2A1, BTG2, PHYHD1, RPL3, JPT2, PNPLA6, RUVBL2, BCCIP, CEP70, EPB41L3, MINK1, ZFP36L2, QSER1, ARRDC4, ANLN, RAD50, IFRD1, H1-10, ACBD3, RNF121, ZC3H13, DNMT1, DSC3, AP3B1, DDOST, TPR, BMS1, NUCLEOLIN, SUN1, NIPSNAP1, TBL1X, TRAPPC1, NUP160, CTSA, NCOA6, CNTNAP1, SMARCC1, USP39, FLNA, STK38L, PFDN5, SMARCC2, PRP4K, CAST, CHD6, SACK1D, PSAP, KEAP1, HNRNPU, KIF1C, KDM2A, CLGN, RBBP8, TRIR, PARP1, TAX1BP1, CHD8, ROCK1, MYH9, LCOR, SPTAN1, ARMCX5, CHD1L, NBR1, RIF1, SQSTM1, DROSHA, MGARP, STOML2, TYRO3, BPTF, BAG1, ANKIB1, FUBP3, MYL6, ARF1, DMAC2, PLD2, APOOL, RPS19, NPEPPS, CENPE, RPS23, SEPTIN11, SMC4, CHKB, DENND6A, ENO1, OBSL1, PAM, MTURN, PSMG3, SERPINB1, SQLE, NDRG1, ZNF609, PLK1, TEX15, SLC1A5, ACTB, NFKB2, L3MBTL2, TARS1, SLC39A6, DUS3L, NCAM1, HNRNPH1, EIF3A, AUTS2, SNX9, PPP1R14A, TRMT10C, RRP12, RFC5, JAM3, GOLGA3, UBE3C, MALSU1, ARPC2, RAPGEF6, CPSF2, TRAP1, CECR2, TIMM13, USP9X, PTPN3, ASPH, MOV10, GSTK1, ANXA11, IRF2BP2, ZNF592, ALDH18A1, NEMF, PMAIP1, KIT, LUC7L3, CASP7, NEO1, RAB7A, LIMA1, AMH, ROBO2, SESN1, COX7C, HES6, BAX, LRP1, ALKBH5, IBA57, UBXN1, KIF23, BECN1, NDUFB10, ERC1, ASCC2, IARS2, CALD1, TIAM1, HYOU1, PKDCC, PHF23, TAB2, MKI67, EIF2AK4, ELAVL1, FXYD5, EIF5B, PRPF8, RPL24, NOC2L, KLC2, AUP1, BEX3, FYCO1, EEF1B2, TNRC6C, SNRPB, PDCD10, BLTP2, CCAR1, ACVR1B, JPT1, ANTKMT, SHMT2, HEXIM1, KLHL29, MAP7D2, CTPS1, SERPINB6, TXNL4A, YLPM1, SCAPER, MACF1, DHRS2, PPIG, REEP2, ZNF292, PHTF2, AP3D1, RUVBL1, FSTL1, IGF2BP1, TCEAL4, MTHFD1L, CAMTA2, MLX, NACC1, MYO6, PHACTR2, H3-3B, EPHB4, SLC35A4, CIAO2B, RFX5, HIF1AN, LONRF2, NBPF3, PDE4DIP, CKB, PSME4, PAPOLG, SHQ1, MAFG, VPS4A, STAT1, PPP4C, HOXD9, LAMC1, TXN, FAF2, GPRIN3, PITPNA, SATB2, PRKCSH, TOMM40, USP7, ANKRD17, RBM3, CFDP1, RPS19BP1, ATF4, PLD3, GOLGA4, WDR44, LGR4, EXT1, RHOB, RAB10, SPTBN1, ALYREF, VMA21, KLHL9, DNAJC13, FOXM1, NSUN6, IQGAP1, ANKRD11, RPL14, TMBIM6, AKAP12, INTS14, SMURF2, RECQL4, NRGN, LUC7L2, NARS1, KMT2E, NDUFA6, ADAMTS1, RPS20, MSANTD4, BAZ1B, CDON, MYH10, BDP1, APP, TRMT112, FN1, DHX40, FNDC3A, PLEKHB2, KLF9, CSNK2A1, FAM193A, KLHL20, TOP1, MARCKSL1, FYN, PHF3, MAP1A, VPS28, RPL15, CDC42SE1, SSX2IP, ENPP1, RPL23, CSTF3, EIF2AK1, COLEC12, SCAMP4, PPM1D, DDX39B, DENND5A, CDC45, GPX4, LRPPRC, CASC3, CCDC92, DEDD, RHOA, HDLBP, PDAP1, RAPGEF1, XPO1, HDGF, TCEAL8, NCOR1, RBM14, DYNLRB1, SLC20A1, IGF2R, HINT3, CAMK1D, MRPL24, FAM199X, SOS1, PUS1, CIT, TOP2B, UBAP2, PDIA6, LYAR, ITSN1, LPCAT1, DNAH3, PCNX1, ESYT2, MAPRE3, KIF20B, HNRNPL, TMF1, TIMELESS, PLS3, TARBP1, OXTR, SLTM, HIF1A, SLC43A2, SRSF1, GDI1, RHOC, TBC1D14, TSC22D3, NR1D2, COX7A2L, POFUT2, MBD6, RPS11, HSPA4L, SRPK1, TLE4, TPPP3, EDARADD, RNF38, CTR9, RABEP1, MAP4, ATP11C, SENP3, MTG1, APEH, TRIM6, SUMO3, PPP2R5C, RB1CC1, TAGLN2, CDKN1B, ZBTB18, WDFY1, PLEC, AGK, AGPAT3, HUWE1, ZFR, SRSF7, CENPH, TSHZ1, FTL, TCERG1, CTSB, SRSF2, CSNK1G3, EIF3L, EFTUD2, IFNAR2, HYPK, CCDC34, UTP3, SPRYD3, G3BP2, HNRNPA0, LARS1, NRAS, PPT1, BNIP3L, SMARCA4, EMSY, SGPL1, DLG5, UPF3B, GPATCH4, ZNF581, CSNK1D, QARS1, RPL35A, TOP2A, APLP2, DDX31, BZW1, BTF3, CBX1, UBE2G2, UNCX, WSB2, NME1, MTMR1, AIMP2, CELSR3, SGCB, ZNF408, CAV1, FPGS, DNAJC11, NOP14, HHIP, EIF4G1, MCM2, CNOT1, ISOC1, PHF12, H3-5, PDXDC1, KBTBD6, HEBP2, PACS1, NCAPD2, HMGB3, ITGAV, EPB41L1, RSF1, HMMR, NONO, CHD4, CTH, ERCC3, MRPS27, CUL4B, PNRC1, RAD23B, S100A10, FOXK1, ANP32E, TIA1, ZSWIM8, PPARD, EPB41L2, HSP90AA1, UBE2Z, BAZ2A, HACD3, THOP1, RBL2, PASK, CDC27, IRS4, GID8, DNAJC21, CSE1L, STMN1, PNMA8A, ZIC5, PIP4K2A, DDIT4, ZNF783, EP300, PCNT, MRPL22, ASPM, CHMP3, DCBLD2, ABL2, ZBTB40, FKBP5, LAYN, MTIF3, SYNE1, PRPF40A, TJP2, PDLIM1, BBX, POU3F2, EIF4G3, CKAP5, RAB4A, LTB4R, DNAJC8, MYC, CKAP2, RAB5C, MBD3, DCP2, NMT1, CACHD1, CTTNBP2NL, SFXN1, TPT1, SMARCA1, IRGQ, BTBD2, QKI, ARL2, HSPA8, EEF1A1, PGK1, CIRSR, CLCN3, FASN, PFDN2, TENT4A, TMEM43, XRCC6, SALL2, HPCAL4, TCP1, OAZ1, UBE2K, RPL26, RNF6, CREB3L2, SUPT6H, SETD5, ZNF768, MARCHF7, LENG8, R3HDM1, KHDRBS1, CC2D2A, INVS, RFC1, SEMA4B, NSD2, CLDND1, PTK2, ARL6IP5, C19orf53, SMARCAD1, VWCE, KIF1A, AEN, G3BP1, ESCO1, ARHGAP35, PXK, PPDPF, MAF, ATP6V1G1, TNPO2, ERGIC3, UTP4, HNRNPD, H2AZ2, CACTIN, AIP, ACP1, PPM1G, NOL6, PDHA1, POLR3K, KAT6A, MAGED2, PPFIA1, EDC4, YES1, GNAS, CBX2, HEATR1, ALDH9A1, XRCC5, AKR1A1, KIF5A, PIK3R2, NUCB1, APEX1, APOBEC3C, XYLT2, TMEM50A, RPL10, ABCC5, AGO1, ZNF644, RNH1, DAP3, OVGP1, USP14, DDX18, GTF3C1, JUN, P4HB, INTS8, PPP6R3, RPL5, DIAPH1, RPL29, RPL36AL, THOC2, RPL10A, EPHA4, RABGAP1, ITCH, FMR1, DPYSL5, EWSR1, PIKFYVE, KCTD5, FUBP1, RPL7A, PGM1, MYO1D, NABP2, HDGFL2, RAVER2, UNC5B, COTL1, RSL1D1, HNRNPA1, FEM1B, CREBBP, UTRN, THYN1, HAUS8, NCAPH, NUMA1, FBL, SRPRA, PCTP, SF3B2, DEK, WDR26, PROCR, DIPK1A, MYB, SHOC2, POMK, SORL1, SAMD11, SLC7A5, DDX46, PAXIP1, CCT5, CFL1, BRSK2, TRIP10, SEPTIN2, UBE2I, TNIK, LAT, MDK, NPTN, PNN, MAPK3, TOMM34, UBAP2L, CERK, SRSF6, AIFM3, TKT, HNRNPM, MAT2B, GOLIM4, TUBA4A, NASP, RFLNB, UBE4B, AMOT, HNRNPR, IGFBP5, USP16, RBMX2, IPO7, CDCA5, TMEM109, ACBD5, RBBP7, JUP, DDX23, HSDL2, NGFR, SMC3, ERLIN1, PSMC3IP, ZCCHC12, TAF3, IDH3G, SNRNP200, GINS1, DSG2, UACA, MID1, AOC2, NCLN, PRKAB1, DPP9, PIAS3, RARB, CLUH, BCL9, SPEN, CALR, CALM3, TYSND1, GRINA, POGLUT3, ABRAXAS2, FIBP, INCENP, MTX1, GOT2, CACNB4, GANAB, CLTA, CENPF, HTATSF1, DYNC1H1, CHMP2B, FIGNL1, CGN, ZWINT, ARID5B, CLSTN1, PYGL, MBTPS1, DPYSL4, KANSL1, AKAP9, ARFGEF2, EYA1, SHISA5, ARHGDIA, RPL28, MIS18BP1, H1-0, HNRNPDL, KAT6B, FAM217B, HNRNPA2B1, GAPDH, AHCYL1, CBY1, EIF3K, SASS6, MYO1C, NID1, SMG5, RRM1, USP42, FKBP4, SYAP1, PITRM1, BRD2, CHCHD2, PDCD4, BSDC1, MEPCE, INSIG1, NDUFB11, FAXDC2, NISCH, HDAC4, SLC7A8, YME1L1, ARHGEF11, PRRC2C, RBM15, FZD5, RBFOX2, SRRM2, EIF2S1, HDAC3, GDF11, SPAG1, TOP1MT, PBXIP1, SLC52A2, SLC35E1, ACIN1, PCGF3, RAD21, FLNB, CLPTM1, MFAP1, PDCD6IP, CLIP1, RP1, EIF5, SIVA1, VCAN, NENF, ARF6, ANXA2, MAP7D3, WDR45B, FAM120A, PCDH7, EZH1, PRC1, ALDH1A2, TNNT1, TMEM245, AIG1, CYP27B1, FBXL6, ZNF773, E2F3, CENPX, TMSB10, HMGB2, LYSMD3

Column: pone.0060788.s002.xls-siRNA_R521G_DE_p-Gene
Genes (788): TAGLN2, HMGB3, PI4K2B, SORL1, GDI1, HSPD1, OTUD6B, IBA57, ATAD3A, CDCA2, MYBL2, TXNL4A, MAP7D3, GANAB, GNA13, FLNB, LAT, TCEAL4, BRPF1, NOLC1, USP39, DEK, SMARCA4, UBE2I, GPRASP2, FAM222B, GRB2, RNH1, SRSF3, CLPTM1L, TRMT112, BRD2, ACVR1B, FOXK1, SPTBN1, NUDC, SRCAP, MRFAP1, SMG5, DNAJB6, JADE2, SERPINB6, MRM3, TRAFD1, ING3, SYTL5, DHRS2, CSNK1D, SRRM1, PSAP, SEMA3E, BTG2, AATF, SUCLG1, UTP6, VPS13A, MCM4, RABEP1, ARMC6, MCM6, PPDPF, KLF16, POLDIP3, DPYSL4, PLEKHA1, AKAP8L, ZIC5, ZNF646, SEPTIN6, IQGAP1, TPT1, HAND1, SIPA1, REEP2, TCP10L, ELAVL1, GTPBP4, SUPT16H, H3-3B, ATF4, FAM131A, CCDC47, CNTN1, AARS1, MYO6, NSD2, UBE2G2, ALDH1A2, TCP1, USP14, HSPA1B, PCBP1, SNRPB, HNRNPAB, SSR2, LAMC1, UBTF, CELSR3, PDLIM1, SALL2, TSPYL1, USB1, UBE2Z, LUC7L, BAZ2A, AMOT, TNFRSF10B, PASK, CCND2, PYGL, ADAM9, MYO5A, HOXB9, C1orf198, DAZAP2, RPN1, GALNT2, FASTK, DMPK, MAPRE3, ASPH, GPR180, PDK1, U2SURP, PFKP, RPRD1B, CC2D1A, SLC38A12, RNF213, SLC20A1, HEXIM1, TRIP10, RPL18, PDZD8, KIF4A, PLEKHB2, SIRAL2, EXTL3, TXNIP, AAMP, ARHGEF18, IRAK1, BNIP3L, RNF121, QPCT, SRSF1, DHX30, LONRF2, PRR14L, HIPK2, PPM1D, RANGAP1, STARD7, FLG, USP36, QKI, JPT1, FAM117B, MAGED2, PSMD7, STIP1, TAB2, BSDC1, G3BP2, ARL6IP5, NARS1, TLE4, HES6, PTBP1, U2AF2, S100A10, AGK, HNRNPA1, RPS19BP1, PSMC3, TRIM6, SUMF2, CDC25A, THOC2, ANAPC7, TIAM1, FKBP10, APLP2, ATIC, SPEN, CAD, RPL8, TMEM109, NOP56, GPT2, MAD1L1, ASXL2, PLD2, IARS2, NEFL, MKNK2, KIF22, VPS53, YRDC, RNF145, USP22, SIK3, HNRNPA2B1, NDRG1, ERLIN1, MT-ND5, RNF6, CLPTM1, KEAP1, HDAC1, OAZ1, TXNRD3, SMC3, CCDC117, PPP3CA, TIMM44, ESCO1, LIMA1, OPA3, RBM10, PXDN, GAR1, FEN1, SLC1A5, CTSL, ACBD3, EIF6, LPCAT1, UBE4B, HNRNPH1, CDC42SE1, ZNF783, CSNK2A1, SLC35B4, ATF6B, GTSE1, SQSTM1, CGN, SV2A, PLAT, RCC2, CLCN3, TRIM11, FGFR2, EMC10, CYP27B1, KPNA1, PPM1F, CUL4B, SNX17, KIF5A, HSBP1, SUDS3, FNDC3A, PDIA4, CPSF7, RARB, FYN, IRGQ, MAP1A, RFLNB, EPHA4, RBL2, SGPL1, LARP7, RASSF1, RBBP8, PPP4C, CD2AP, KIF1A, MTG1, CALM3, SRSF2, CDIP1, CASP2, ADAMTS1, PKM, MAP7D2, SRSF7, CDON, DDX31, PELP1, APOBEC3C, PES1, RAB5C, ITGA5, PLOD2, EIF5A, BCL9, PNPLA6, RBM14, NOC2L, HIRIP3, KCTD5, GABARAP, ATF3, PACS1, GOLIM4, SSRP1, DDX3X, SH3D19, LSM2, SCAMP4, NDUFA6, SNX30, UNC5B, FAM168B, CELF1, PTPN11, CCT7, CCAR1, TARBP1, MLLT11, ELOF1, DLX2, DDOST, SHQ1, TUBB4B, UNC119B, BUD23, NUCKS1, H1-10, HDAC4, RNF187, SNRNP70, GTF3C5, GAPDH, PRKDC, RHOC, NR1D2, NGFR, PFKL, PCDH7, HSPA8, ARID5B, NF2, RAD50, FAM199X, NUP205, DYRK3, ABHD2, AOC2, PDCD11, EGR1, NIPSNAP1, ADAR, EEF1A1, INTS3, TMSB10, TSNAX, ERO1A, WNK1, AP2A2, TNNT1, CPT1A, PROCR, DDB1, CERCAM, PAIP2, PGK1, ACLY, CEP89, MBD3, EIF5, VWCE, HDDC3, UBE3C, DDX46, IFNAR2, RAPGEFL1, MAFG, SNAPC4, RDH11, B3GLCT, SAFB2, FSTL1, DDIT4, RPL35A, PAXIP1, EID1, U2AF1, NAP1L4, TP53, CKB, OVGP1, WDFY1, HNRNPA3, MAP7, EPHB4, SRSF4, ARPC2, NUCB1, CDC42EP1, CCT2, GOLGA4, CEP170B, PIGK, SERTAD4, CSTF3, GBF1, RPL3, CLSTN1, XYLT2, HEATR3, NUDT5, HACD3, SRSF9, FKBP4, CTTNBP2NL, YARS1, ATAD3B, SOX5, HMGB2, ATP6AP1, KMT2A, PCNX1, CCDC97, CNTRL, LRP2, SLC8A1, CNTNAP1, ZDBF2, TYSND1, SCML2, ACTB, GLO1, PCGF3, SLC37A3, CCNL2, TNRC6A, ATP5MC3, PCLO, SLC39A6, SUV39H1, ANKIB1, UTP3, NRBP1, MAPK1, C1orf216, BTBD2, EIF2B1, RABGAP1, FLNA, SMC4, PARP1, NUP210, EXOSC10, E2F3, TMEM245, MINK1, GGA2, ANK1, ENPP1, BZW1, PUS1, MDK, BAG1, COL9A3, ZNF408, TUBA4A, SRPRA, PPP2CA, PAG1, TIMM13, FHL1, NAP1L1, RRM1, ZBTB40, TMEM184B, PTPRA, LAGE3, PRPF8, TENT2, CERK, RPL15, LRBA, ILF3, MAPRE1, CAMK4, ERH, PPP6R3, ZYX, LRP1, CCDC92, ROBO2, CDCA5, CMTM4, LAP3, RRP1B, APP, FXYD5, CALR, AEN, SULF2, SLC25A4, PAGR1, CNTROB, RAB11FIP5, SLC35E1, TBC1D9B, POLE3, EIF4A1, LMNB2, MLX, CREB3L2, FYCO1, ZNF773, EIF2A, ZNF503, ATP1A1, RFWD3, TARS1, AUTS2, EIF5B, HMG20A, C2CD5, RHOA, ITGB1, BACH1, NES, ZNF777, MCM8, PLS3, SCARF2, USP9X, FBRS, CSNK1A1, TRMT61A, ELOVL6, ATF5, XPO5, GTF2F1, FAM217B, PSME3, ZCCHC12, DSC3, PMAIP1, DCAF7, MACF1, ACSF2, SHMT2, DHX37, SLC43A2, SSX2IP, P3H3, RPL14, TMUB1, NASP, BPTF, MYH10, RTL6, NGRN, TFRC, DYNLRB1, GFM2, NPAT, RRP7A, AIMP2, DNAH3, NCAM1, ATP8B2, MYEF2, TEAD2, POLR3A, NME1, FASN, CHKB, LAS1L, EIF3L, STMN1, FUCA2, PSMD3, SMG6, PIP5K1C, FSD1, XRCC1, CTSA, NUP160, AKAP13, NRAS, SSR1, MID1, RACK1, EEF1G, NFKBIB, RBM15, RAB11FIP4, HDAC3, TUT4, VGLL4, LRRC47, ZC3H18, ENO1, CDCA8, P4HB, ATG4B, DNAJC5, CPE, GNG12, ERCC3, TRIM28, DCP2, RBM42, SASS6, MBTPS1, PYCR3, PRKCSH, SOX4, RRP12, SRF, SRSF8, TMEM50A, TNFRSF10D, NPTN, CUX1, ZNF768, SLC25A25, C1R, EZH1, PHACTR2, FLNC, PDIA6, GOLM1, NOL6, STK26, MACROH2A1, ANLN, PLAC1, DUS3L, SART1, PIK3R2, POLR2A, CASP8AP2, SUPT5H, AKAP11, DIAPH1, PRMT1, HNRNPA0, BET1L, HMGN5, RPL5, SMARCC2, DNAJA1, LAMB1, GNL3L, TRAP1, ANKRD33, PER2, LUC7L3, APLP1, SUZ12, ARHGDIA, DYNC1H1, THYN1, ROCK2, EIF4G3, RPL28, ZWINT, DHX40, EIF3B, DDX39A, NDRG4, MRTO4, CDKN1A, C1orf21, TEAD1, AIFM3, SCN4B, SFXN1, FAM53C, MCM3AP, ANXA2, PSMD2, RBBP7, SMURF2, SLC39A14, NTMT1, TAF15, BBX, HPCAL4, RRP1, DSG2, POGLUT3, MSANTD4, GLUL, ZC3HAV1, CTNNB1, MRPL24, LRPPRC, PRDM16, AIG1, HNRNPUL1, TMCC1, GID8, RPS6, SFPQ, GOLGA3, ATP6V0E1, IGFBP5, HSPA13, USP1, SYNE1, KNTC1, SMC1A, NCKAP1, TMTC4, MOV10, RPL36AL, LRRC8D, KLC2, MMAB, MEPCE, POLR3K, LRRFIP1, ARHGEF12, MYO1D, AP2B1, PPT1, PUF60, ILRUN, ATG9A, PRPF19, GRB10, PRRC2C, RPS7, RPS11, ZBTB4, JAM3, UTP4, THOP1, FBXL5, ZSWIM8, HNRNPR, AKAP12, TTPAL, PNPO, CHD1, SLC3A2, TMEM43, VCP, PRRT3, TIA1, CALU, SMAP1, EIF3H, RRP9, STX16, SLC4A2, NID1, RBM25, FBN2, TKT, PTMA, CNOT6, STXBP1, LTB4R, DST, HNRNPD, RHOB, AKT1, SMARCA1, VCAN, G3BP1, HSPA9, HIVEP2, SAFB, RPLP2, JUN, PGM1, SF1, TGFBR1, SLC52A2, CENPV, MAN2A2, ELAC2, TACC3, RPS14, H2AZ2, ARPP19, FZD5, ABR, PAM, HAUS8, PPIF, LRRC59, TXLNA, HEXB, PRRC2A

Column: pone.0060788.s002.xls-siRNA_R521G_DE_p-Ensembl_gene
Genes (836): CAST, MAP7D2, LPCAT1, LAMB1, TSPYL1, GNPTAB, ITGA5, NOC2L, DHX40, RRP1B, FNDC3A, VPS13A, TACC3, CC2D1A, DHX37, SLC3A2, TMEM109, GANAB, ILF3, ESCO1, EIF5, HSPD1, USP1, UBFD1, BZW1, PCBP1, DCP2, TRIM28, UBTF, ING3, SLC25A4, CERCAM, GGA2, DMPK, CTSA, PRRT3, MRFAP1L2, H3-5, RABEP1, VCAN, STMN1, NR1D2, UTP4, CDCA2, PAG1, HDAC4, PCLO, DCAF7, U2AF2, SARS1, GOLGA4, SMC4, ZSWIM8, P3H3, PLAT, MRFAP1, SMARCA4, CNTNAP1, AARS1, EXTL3, PUF60, BSDC1, SAFB, PACS1, RPL8, ERO1A, RRP9, RHOB, GRB10, SMC1A, THOP1, ATF5, ZCCHC12, PNPO, PFKL, RPN1, CTSL, SNAPC4, CASP2, PLD2, HNRNPA1, CNOT6, SLC39A14, KIF1A, ATG9A, NME1, PUS1, APLP2, ABCC5, OPA3, SNRNP70, MYEF2, MYO1D, TTPAL, CSNK1A1, ARHGEF18, QKI, ANLN, POLR3A, CGN, GAR1, MYH10, ANK1, POLR2A, SMURF2, DDB1, RBM15, ZWINT, HNRNPUL1, KMT2A, IBA57, ARPP19, RPL5, MMAB, GLUL, DNAJC5, RNF141, RBM14, CASP8AP2, SRCAP, TFRC, SLC25A25, SIK3, SUDS3, NUP160, UTP6, SRF, PAXIP1, EIF4G3, GALNT2, PPM1D, HSBP1, JAM3, PASK, LRRC59, ERLIN1, UBE4B, IRAK1, C2CD5, CTTNBP2NL, ARID5B, ATP6V0E1, NOP2, PPP6R3, DNAJB6, KPNA1, DDX3X, POLDIP3, PLOD2, USP36, AMOT, PRMT1, HACD3, ATP8B2, RPS6, STIP1, SCARF2, RPL28, PELP1, NAP1L1, PKM, MSANTD4, C1orf21, HIVEP2, FSTL1, ARHGEF12, LRPPRC, MCM6, TRMT61A, USP39, NOLC1, UMPS, FAM131A, RHOA, RACK1, HMGB3, CADM1, CALU, HNRNPAB, EID1, TNNT1, ZNF646, SYNCRIP, ITPRIPL2, PRR14L, LAP3, SOX5, ZDBF2, CEP170B, LMNB2, TBC1D9B, FLNB, FBN2, SEPTIN6, PTPRA, EIF3B, MAT2A, CUL4B, ERH, PPT1, SH3D19, SLC39A6, CAMK4, RDH11, TEAD2, SCAMP4, CHKB, SEPTIN2, DEK, UTP3, BRPF1, POLE3, CMTM4, ELAC2, NCAM1, EIF4A1, TIMM44, GNE, CCND2, PSME3, PCDH7, VGLL4, RPL13A, E2F3, P4HB, GPT2, AGK, PLEKHB2, SQSTM1, SRSF3, CAD, TMTC4, ATP6AP1, CDC42SE1, JUN, NTMT1, ZNF783, ZYX, KNTC1, GRB2, JPT1, PDZD8, HSPA13, GIGYF2, CEP89, FLG, PROCR, ROBO2, DSC3, SRSF9, BTBD2, TRIM6, NID1, ANKRD33, ATP1A1, JADE2, TIMELESS, SMG6, MYO5A, NFASC, NGFR, PGM1, FKBP4, VCP, DUS3L, LRP2, LRRC47, GLO1, FBXL5, DNAH3, HIRIP3, CDKN1A, USB1, FAM222B, RASSF1, LUC7L3, AIG1, NDRG1, FAM53C, MAGED2, XRCC1, CCT2, ELOF1, RANGAP1, HNRNPH1, DYNC1H1, ASXL2, ARHGDIA, TMEM184B, QPCT, USP14, GID8, AIMP2, TNFRSF10B, EPHB4, TRAFD1, AEN, ADAM9, SYNE1, ATF4, HEXIM1, CLUH, STK26, ATG4B, RAB11FIP5, SPTBN1, MINK1, HIPK2, NPAT, BUD23, TPT1, RNF6, EGR1, SRRT, ACVR1B, CELSR3, RBL2, SSRP1, KIF22, PIP5K1C, COL9A3, DSG2, PPP3CA, SCN4B, BPTF, FEN1, SHQ1, CPE, U2AF1, WDFY1, AKAP12, GPRIN3, PPIF, HES6, PRKCSH, CDC42EP1, SUMF2, SLC4A2, CENPX, SNX30, BNIP3L, SART1, SFXN1, PSMD7, TIA1, SSR1, SASS6, FLNC, ADAR, UBE2Z, LAT, CKB, RNF187, DYNLRB1, CALR, HEXB, RRP1, EIF2B1, RAB11FIP4, FSD1, FECH, AKAP8L, CCAR1, TMEM50A, HNRNPA0, TXLNA, BAZ2A, GOLGA3, CSNK1D, TUBA4A, FXYD5, PTPN11, STARD7, ATF3, LTB4R, RHOC, CREB3L2, ACTB, MACROH2A1, HNRNPA2B1, TEAD1, EIF3L, TNFRSF10D, BBX, MARCKSL1, GBF1, LRRFIP1, PAM, DLX2, SGPL1, FOXK1, B4GAT1, ACSF2, HPCAL4, GPR180, NRBP1, ALDH1A2, SCML2, PES1, RBM10, SIRAL2, HNRNPA3, FAM199X, PCGF3, PPP2CA, AKT1, CPT1A, RBBP7, KIF4A, ARPC2, PRRC2A, RGMA, MRM3, RPL35A, TRIM11, EIF5B, PRKAB1, SUZ12, MAFG, CENPV, AKAP13, CTNNB1, QARS1, MKNK2, GAPDH, TKT, PKN2, MAP1A, KCTD5, IRGQ, NAP1L4, CNTROB, PSMD2, WNK1, SMC3, SLC35B4, FUCA2, PDIA4, CDIP1, UNC119B, XRCC5, HNRNPR, PFKP, FAM117B, SNRPB, DDOST, MACF1, RARB, LAMC1, DDX31, RAPGEFL1, TSNAX, RBBP8, CCDC117, RPL3, TGFBR1, SRSF4, GTF2F1, GABARAP, KEAP1, CSTF3, GDI1, DDX46, FBRS, ARL6IP5, SUN1, SF1, POGLUT3, USP22, CERK, PRPF19, CNTRL, ANAPC7, EEF1A1, CYP27B1, ZC3H18, TMSB10, TMEM43, SOX4, TUT4, SUV39H1, CLCN3, CD2AP, MCM8, RPL15, POLR3K, TP53, FHL1, DNAJA1, PCNX1, NUDT5, HDAC1, TXNL4A, ZNF317, PRPF8, SPEN, DAZAP2, IARS2, ARRDC4, PLS3, DPYSL4, ENO1, SERTAD4, ADAMTS1, MTHFD1L, KIF5A, KLC2, PLEKHA1, HYOU1, THOC2, SEPTIN9, NASP, PDCD4, GNA13, MOV10, FGFR2, ABR, G3BP1, DHRS2, STX16, ACLY, LARP7, RRP7A, PDK1, RPLP2, ENPP1, TMEM245, SSX2IP, OTUD6B, EZH1, MXD1, ERCC3, RRM1, RPL14, NARS1, RPS7, PRRC2C, ANXA2, TARBP1, SERPINB6, SRRM1, STXBP1, SMARCC2, EEF1G, BRD2, RABGAP1, MEPCE, TARS1, GTF3C5, FAM168B, FN1, RPL10A, TNRC6A, DDX39A, INTS3, TUBB4B, HAUS8, ARMC6, NRAS, MDK, CLSTN1, HMGB2, ZNF503, SIPA1, CALD1, PGK1, NOP56, SUCLG1, SRSF2, MID1, ATAD3B, RFWD3, DIAPH1, RNF121, RNF145, TIAM1, PDLIM1, SALL2, PRDM16, ZBTB4, ZBTB40, NUP210, SLC52A2, ANKIB1, FYN, C1orf216, TLE4, TRMT112, CSNK2A1, PAIP2, BET1L, GNG12, NUP205, AUTS2, SMARCA1, ELOVL6, TCP10L, RBM19, ZNF768, AIFM3, NUDC, EMC10, RPL18, RTL6, PMAIP1, HNRNPL, AP2A2, C1orf198, PER2, C1R, SEMA3E, XYLT2, DDIT4, CDC25A, MAPRE1, PSMD3, SLC8A1, PARP1, GRWD1, CLIP1, APOBEC3C, ZNF773, TCP1, G3BP2, GOLIM4, CELF1, CCDC92, APLP1, DPH2, RRP12, SLC37A3, HNRNPD, PIK3R2, ABHD2, HDDC3, ITGB1, SULF2, MCM4, ZNF777, SLC38A12, FASN, KLF16, LRBA, TAGLN2, MRPL43, SHMT2, PTBP1, ELAVL1, CNTN1, CLDND1, TAB2, GNL3L, MAD1L1, CHD1, HSPA9, ZIC5, CDON, NGRN, NF2, LRRC8D, NFKBIB, LGR4, EXOSC10, MAN2A2, HMGN5, PNPLA6, ATP5MC3, TMUB1, TRAP1, SUPT16H, PTMA, SRPRA, VWCE, PSMC3, SAFB2, LAS1L, PPP4C, MTG1, APP, XPO5, MAPRE3, PHF3, CCDC97, NDRG4, SMAP1, DDX39B, TMCC1, CCDC47, UBE2G2, NIPSNAP1, OAZ1, GTPBP4, S100A10, CCT7, FYCO1, CLPTM1, PSAP, CCNL2, RAB5C, IFNAR2, RPS19BP1, UNC5B, LONRF2, TENT2, FAM217B, SV2A, IER2, TCEAL4, YRDC, ACBD3, LAGE3, CEP135, EDARADD, SORL1, PI4K2B, SLC43A2, SYTL5, RCC2, DHX30, MRPL24, RBM25, CDCA8, MLX, U2SURP, SLC1A5, H1-10, PYCR3, IQGAP1, THYN1, CALM3, HOXB9, AOC2, AP2B1, EIF3H, SMG5, MBD3, SFPQ, PPM1F, AAMP, RPS14, EIF6, EIF5A, TRIP10, NOL6, DST, HDAC3, HIF1A, SRSF7, CLPTM1L, PIGK, GPRASP2, RPS11, REEP2, HSPA8, ZC3HAV1, NUCKS1, HAND1, UBE2I, FASTK, NES, VPS53, RFLNB, VIM, SSR2, HMGXB4, FLNA, EPHA4, NSD2, TYSND1, NUCB1, CPSF7, MCM3AP, MATR3, MYO6, MAPK1, UBE3C, ATIC, NDUFA6, H2AZ2, NCKAP1, ILRUN, FZD5, USP9X, GTSE1, MLLT11, BCL9, PDCD11, SLC20A1, AKAP11, ASPH, PYGL, RBM42, NPTN, FKBP10, PXDN, H3-3B, SRSF1, LIMA1, IGFBP5, RNH1, RAD50, ATAD3A, YARS1, MBTPS1, B3GLCT, PHACTR2, RNF40, SLC35E1, ZNF408, HMG20A, BACH1, OVGP1, EIF2A, LUC7L, DYRK3, ROCK2, MRTO4, CDCA5, PLAC1, SUPT5H, BAG1, SNX17, TIMM13, PPDPF, HS2ST1, MAP7D3, MYBL2, MAP7, GFM2, RPL36AL, GOLM1, HEATR3, PDIA6, RPRD1B, BTG2, LRP1
